Paper: PMC12583137
Gene lists read by software from the paper's tables and supplementary files (Rummagene). Names were converted to human gene symbols, whatever the organism studied; row order is not kept.

Column: 41366_2025_Article_1898.nxml-Table_1-Gene_symbol; 41366_2025_Article_1898.nxml-Table_2-Gene
Genes (7): GSTM3 NT5C2 SNAPC3 SPNS1 TMEM245 YPEL3 ZNF646

Column: 41366_2025_1898_MOESM2_ESM.xlsx-ST2_SNP_transcript-Unnamed_7
Genes (73): AAGAB ADPGK AS3MT ATXN2L BBS4 BCKDK BLTP3A C1QBP CCDC171 CLN6 CNOT9 CTNNAL1 DMXL2 ELAPOR1 ETV5 FAM47E GBE1 GDPD3 GSTM1 GSTM2 GSTM3 GSTM4 GTF3A HIP1 HSD17B12 ILRUN INO80E ITGAX KAT8 LAT MAP2K5 MAPK3 MIS12 MTCH2 MYBPC3 NECTIN2 NEGR1 NR1H3 NT5C2 NUP160 NUP88 OTX1 PDZK1IP1 POC5 PRKAG3 PTPRJ RABEP1 RNF167 RNPEP RPAIN RPTOR SCIMP SGF29 SHISA4 SLC39A13 SNAPC3 SNRPC SPNS1 STK33 STX4 SULT1A1 SULT1A2 TAL1 TLR4 TMEM245 TMOD2 TTLL4 TUFM USP37 VIL1 YPEL3 ZNF646 ZZZ3

Column: 41366_2025_1898_MOESM2_ESM.xlsx-ST3_transcript_BMI-Supplementary_Table_3_The_Transcript-BMI_Association_Results_in_Discovery_FHS_Sample_with_PBMI_3_6x10-5
Genes (297): ABCB6 ACP1 ACSL5 ACSM3 ACTR1A ADAM23 ADPGK AGBL2 AGBL5 AHSP AMPD2 ANAPC10 ANGPTL1 AP2S1 ARFGAP2 ARMC6 ASF1A ASXL2 ATG9A BANK1 BCAM BLTP3A BRWD1 BST2 BTRC C1QBP C5AR2 C9orf72 CALM3 CASD1 CBX8 CCDC124 CCDC34 CCDC9 CCNG2 CCNI CCT4 CD2BP2 CD82 CDK6 CEP89 CHUK CISD2 CKAP5 CLN6 CLPTM1 CMPK1 CNEP1R1 CNPPD1 COCH COL17A1 COL1A2 COLGALT1 COMMD1 CORO1A CORO7 CRK CRTC1 CTDSP1 CTNNAL1 CTSG CUTC CWF19L1 CXCL16 DCUN1D3 DDB2 DENND5A DERL2 DHX34 DNAJB2 DPCD EIF2B4 EIF4A2 ELL ERG F2R FAM47E FANCL FAXDC2 FCHO1 FKBP11 FKBP5 FKBP8 FLT1 FLT3 FMNL3 FNBP4 FPGT FUS FZD5 G2E3 GAA GALNT10 GBE1 GDE1 GDF1 GFM2 GNG11 GP1BA GPR139 GPRC5B GSTM3 GTF2IRD2 GTF3A GUF1 GYPA GYPB GYPE HADHA HCAR2 HCAR3 HEPACAM2 HIF1AN HIRIP3 HMGCR HOMER3 HRH4 HSD17B12 IFI30 IFNGR1 IFT38 IGF2BP2 IL12RB1 ILRUN INPP5K IPO9 KCNJ15 KCTD5 KLC3 KRABD5 KRTCAP3 KYNU LARP1 LIMA1 LIN7C LIPH LMBR1L LMOD1 LNX2 LRRC25 LSM14A MAN1A1 MANBA MAP1S MAPK3 MAU2 MCM9 MFAP3 MFSD2B MLXIP MMP25 MNT MTCH2 MTIF3 MVB12B MYBBP1A MYO5C NAPA NAV1 NCOA1 NDUFB8 NFKB1 NGLY1 NHEJ1 NSRP1 NT5C2 NUP88 OBI1 OLFM4 OR5P3 OSBPL1A OSTM1 PAG1 PAM16 PAN3 PARP6 PDK4 PDZK1IP1 PELP1 PEX7 PGPEP1 PHKG2 PIGK PIK3C3 PIK3R2 PITPNA PLVAP PMAIP1 POLL POLR1D POR PPM1G PPP4C PRPF38B PSMC3 PSMD9 PTBP2 PTPMT1 PTPN7 PTPRJ QKI RAB10 RASA2 RBBP8 RBM15 RBM7 RCHY1 RETREG2 RFXANK RHBDD1 RILP RIOK3 RMC1 RPA1 RPTOR RSBN1L SAMD9 SCARB2 SCFD1 SELENOI SEPTIN11 SERPINF1 SH2B1 SIAH1 SLC1A5 SLC25A11 SLC25A36 SLC38A10 SLC39A13 SLC43A2 SLC68A1 SMAD1 SMAD3 SNAPC3 SNRPC SNX3 SORT1 SPI1 SPNS1 SRCAP STIL STK16 STN1 STXBP1 STXBP3 SUGP2 SUPT7L TAF11 TAF13 TAL1 TCF7L2 TEPSIN TFDP2 THAP6 TIGD7 TIMM17A TLR4 TMBIM1 TMC5 TMEM120A TMEM214 TMEM245 TMEM9B TMOD2 TNS1 TRAPPC6A TSHZ2 TSPAN18 TSR1 TTC17 TTC39C TUBA1A UBA52 UPF1 USO1 USP12 USP37 VASP VPS37B VPS50 WASF3 WBP1L WDCP WDPCP YPEL3 ZBTB34 ZFAND2B ZFP3 ZNF180 ZNF226 ZNF227 ZNF230 ZNF267 ZNF302 ZNF646 ZNF768 ZNF79
